Paper: PMC8004219
Source: Rummagene, which extracts columns of genes from supplementary tables. Genes are given as human symbols even where the study used another organism, and not in the table's order.

Column: ijms-22-03204.nxml--Protein
Caption: these four HYALs likely do not participate in cleavage of HA [14]. (Refer to **Table 1**)  Summary of the human hyaluronidases. This table details the chromosomal location, coded protein, active pH, and somatic activity of each human hyaluronidase geneHYAL1HYAL2HYAL3HYAL4HPH-20NoncodingKIAA1199TMEM2
Genes (6): CEMIP, CEMIP2, HYAL1, HYAL2, HYAL3, HYAL4
